Gene lists read by software from the paper's tables and supplementary files (Rummagene). Names were converted to human gene symbols, whatever the organism studied; row order is not kept.

Genes (19): RAF1, CHEK1, NEK1, NEK9, CDK5, PTK2, EEF2K, SRPK1, PKN2, BRAF, TNIK, PKN1, MAP2K2, SRPK2, ABL2, CDK14, CDK17, WNK1, SIK3
Column: mmc2.xlsx-Table_S4-Kinase

Genes (44): PPIP5K1, PRKD1, CAMK2D, PKN1, SLK, MYLK, PTPDC1, PTK2, ERBB2, PTPN12, WNK1, SRPK1, SIK3, MAP2K2, PTPN14, TAOK1, ABL2, EEF2K, PKM, CDK5, RIOK1, PEAK1, PKN2, SPHK2, PNKP, NEK1, TNIK, SRPK2, CDK14, PRKCD, PTPN13, BRD8, TRIM28, PPIP5K2, CDK17, MTMR3, BRD3, NEK9, MAST3, BRAF, PI4KB, RAF1, PRAG1, CHEK1
Column: mmc2.xlsx-Table_S8-Unnamed_1

Paper: PMC12344200
